Paper: PMC12673593
Gene lists read by software from the paper's tables and supplementary files (Rummagene). Names were converted to human gene symbols, whatever the organism studied; row order is not kept.

Column: ja5c15494_si_001.pdf-0-Unnamed_3
Genes (7): RPS29 RPS25 RPS28 RPS26 FAU RPS27 HTR1E
